Source: Rummagene, which extracts columns of genes from supplementary tables. Genes are given as human symbols even where the study used another organism, and not in the table's order.

Genes (13): GABBR2, MAOA, TH, DRD2, DBH, GABRG2, CYP2E1, GABRA2, CHRNA4, CYP2A6, ALDH2, OPRM1, COMT
Column: v1.xml-Table_2-Gene

Paper: PMC3738009
